Paper: PMC6792178
Gene lists read by software from the paper's tables and supplementary files (Rummagene). Names were converted to human gene symbols, whatever the organism studied; row order is not kept.

Column: ehp-127-057012.nxml--Gene
Caption: LogFC=0.05 and USP43 expression levels in peripheral blood cells (p<0.05, LogFC=0.05, per 5.6-μg/m3 increase; **Table 6**)  Associations between PM exposure and gene expression levels in 16-y-old children of the BAMSE cohort (n=244)NOTCH4USP43FAM13ASRPRBC7orf50PSG5VANGL2ZNF695COL22A1PLATMRI1CAPN10MKXTMCO3PLXNA4ZNF606
Genes (16): CAPN10, CHLSN, COL22A1, FAM13A, MKX, MRI1, NOTCH4, PLAT, PLXNA4, PSG5, SLC9D1, SRPRB, USP43, VANGL2, ZNF606, ZNF695

Column: ehp-127-057012.nxml--Unnamed_3
Genes (11): CHLSN, COL22A1, FNIP1, MRI1, PLAT, PLXNA4, PSG5, SFSWAP, SLC9D1, ZNF695, ZNF705A

Column: ehp-127-057012.nxml--Unnamed_6
Genes (8): C4A, DAPK3, HOOK2, HOXA4, KLF6, MIB2, TAMALIN, ZFYVE28
